Paper: PMC3531597
Source: Rummagene, which extracts columns of genes from supplementary tables. Genes are given as human symbols even where the study used another organism, and not in the table's order.

Column: fimmu-03-00384.nxml--Chemokine
Caption: motif chemokine 8/interleukin-8, which was studied as a dimer in solution (Clore et al., **1**)  Summary of antimicrobial chemokines discussed in this reviewXCL1CCL5CCL13CCL20CCL28CXCL4CXCL6CXCL7CXCL8CXCL9CXCL10CXCL12
Genes (12): CXCL9, CCL28, XCL1, PF4, CXCL10, CCL5, CCL13, CXCL8, CXCL12, PPBP, CCL20, CXCL6
